Paper: PMC12876249
Source: Rummagene, which extracts columns of genes from supplementary tables. Genes are given as human symbols even where the study used another organism, and not in the table's order.

Column: Table1.csv--Unnamed_0
Genes (1251): A1BG, A2M, AADAC, AAMP, ACAA1, ACAA2, ACADM, ACADVL, ACAT1, ACAT2, ACP1, ACP5, ACSL1, ACSM2A, ACSM2B, ACTB, ACTG1, ACTN4, ACTR3, ADAM15, ADAMTS1, ADAMTS4, ADH1A, ADH1B, ADH1C, ADH4, ADIRF, ADM, ADRM1, AFM, AGT, AGXT, AHCY, AHNAK, AHSA1, AHSG, AK2, AK4, AKAP12, AKR1B10, AKR1C1, AKR1C2, AKR1C3, ALB, ALDH2, ALDOA, ALDOB, ALG3, ALKBH7, AMBP, ANAPC11, ANAPC16, ANG, ANGPTL3, ANKRD28, ANP32A, ANP32B, ANXA1, ANXA2, ANXA4, ANXA5, AP1S1, AP2M1, AP2S1, AP3S1, APCS, APEX1, APH1A, APLP2, APOA1, APOA2, APOA5, APOC1, APOC2, APOC3, APOE, APOH, APOLD1, APRT, AQP1, ARF1, ARF5, ARG1, ARHGAP29, ARHGDIB, ARID5B, ARL1, ARL4A, ARL6IP1, ARPC1A, ARPC1B, ARPC2, ARPC3, ARPC5, ASAH1, ASGR2, ASL, ASPH, ASPN, ASS1, ATF3, ATF4, ATOX1, ATP5F1A, ATP5F1B, ATP5F1C, ATP5F1D, ATP5MC1, ATP5MC2, ATP5ME, ATP5MF, ATP5MG, ATP5PB, ATP6AP2, ATP6V0B, ATP6V0E1, ATP6V1F, ATP6V1G1, ATRAID, AUP1, AZGP1, B2M, BAAT, BANF1, BAX, BBLN, BCAM, BCAP29, BCAP31, BEX3, BGN, BHLHE40, BID, BIRC3, BLVRB, BNIP3, BOLA3, BRK1, BSG, BST2, BTF3, BTG1, BTG2, BUD23, BUD31, C12orf57, C12orf75, C19orf53, C1QTNF1, C1R, C1S, C1orf54, C3, C4BPA, C4BPB, C8B, C8G, CACYBP, CALCRL, CALD1, CALM1, CALM2, CALM3, CALR, CALU, CAP1, CAPN2, CAPZA2, CAPZB, CAT, CAV1, CAVIN1, CAVIN2, CAVIN3, CBR1, CBX3, CCDC102B, CCDC124, CCDC167, CCDC47, CCL14, CCL3, CCL4, CCNG1, CCNL1, CCT2, CCT3, CCT4, CCT5, CCT6A, CCT7, CCT8, CD14, CD24, CD302, CD34, CD36, CD4, CD44, CD59, CD63, CD74, CD99, CDC42, CDK4, CDKN1A, CEBPD, CES2, CFB, CFDP1, CFH, CFHR1, CFHR2, CFHR3, CFL1, CFLAR, CHCHD10, CHCHD2, CIAO2A, CIAO2B, CIB1, CIRBP, CKLF, CKS1B, CKS2, CLDN5, CLEC14A, CLEC2B, CLEC3B, CLIC1, CLK1, CLTA, CLTB, CLU, CNIH4, CNN3, CNPY2, COA3, COA4, COA6, COL18A1, COL1A1, COL1A2, COL3A1, COL4A1, COL4A2, COL5A2, COL6A1, COL6A2, COL6A3, COLEC11, COMMD3, COMT, COPE, COPRS, COPS5, COPS6, COPZ1, COTL1, COX4I1, COX5A, COX6C, COX7A2L, COX7C, COXFA4, COXFA4L2, CPB2, CPE, CPS1, CREM, CRHBP, CRIP1, CRIP2, CRISPLD2, CRP, CSNK2B, CSTB, CTNNB1, CTSA, CTSB, CTSC, CTSD, CTSL, CTTN, CUTA, CXCL16, CXCL2, CXCR4, CYB5A, CYB5R3, CYBA, CYC1, CYCS, CYP2C8, CYP2C9, CYP2E1, CYP3A5, CYP4A11, CYSTM1, CYYR1, DAB2, DAD1, DBI, DCXR, DDAH2, DDIT3, DDIT4, DDOST, DDX18, DDX21, DDX5, DECR1, DEFB1, DEK, DEPP1, DERL1, DLC1, DNAJA1, DNAJB1, DNAJB11, DNAJB9, DNAJC7, DNAJC8, DNASE1L3, DNPH1, DOCK9, DPM1, DPM3, DPY30, DRAP1, DSTN, DUSP1, DUSP11, DUSP5, DUT, DYNLL1, DYNLRB1, EBP, ECHDC2, ECHS1, EDNRB, EEF1A1, EEF1B2, EEF1D, EEF1G, EEF2, EFNA1, EGR1, EHD2, EIF1, EIF2S2, EIF3D, EIF3E, EIF3F, EIF3H, EIF3I, EIF3K, EIF3L, EIF3M, EIF4A2, EIF6, ELOC, EMC3, EMC4, EMC7, EMCN, EMP3, ENO1, ENSA, ENY2, EPAS1, EPHX1, ERG28, ERGIC3, ERH, ERP29, ERP44, ERRFI1, ESAM, ESF1, ETS2, EWSR1, EZR, F12, F2, F2R, F8, FAAP20, FABP1, FABP4, FABP5, FAH, FAM162A, FAM167B, FAU, FBL, FBP1, FCGRT, FCN3, FDPS, FGA, FGB, FGG, FGL1, FILIP1, FKBP11, FKBP1A, FKBP3, FKBP8, FLOT1, FN1, FOS, FOSB, FOSL2, FOXP1, FSTL1, FTCD, FTH1, FTL, FUOM, FXR1, FXYD1, FXYD5, FXYD6, GABARAP, GADD45B, GADD45G, GADD45GIP1, GALK1, GAMT, GAPDH, GATM, GDI2, GFUS, GGCT, GGH, GLO1, GLUD1, GLUL, GNAI2, GNB2, GNMT, GOT1, GPAA1, GPC3, GPRC5C, GPX1, GPX2, GPX3, GPX4, GRHPR, GRINA, GRN, GSDMD, GSN, GSTO1, GTF2A2, GTF3A, GTF3C6, GUCY1A1, GUCY1B1, GUK1, GUSB, H1-0, H2AZ1, H2AZ2, H3-3A, H3-3B, HACD3, HADHB, HAX1, HERPUD1, HES1, HEXA, HEXB, HGD, HIF1A, HIGD1B, HLA-A, HLA-B, HLA-DPA1, HLA-DPB1, HLA-DQA1, HLA-DRA, HLA-DRB1, HLA-DRB5, HLA-E, HM13, HMGA1, HMGCS1, HMGCS2, HMGN1, HMGN2, HNMT, HNRNPA0, HNRNPA1, HNRNPA2B1, HNRNPA3, HNRNPC, HNRNPF, HNRNPH1, HNRNPM, HNRNPR, HP, HPD, HPN, HPX, HRG, HSBP1, HSD17B6, HSP90AA1, HSP90AB1, HSP90B1, HSPA1A, HSPA1B, HSPA5, HSPA8, HSPA9, HSPB1, HSPD1, HSPE1, HSPG2, HSPH1, HTATIP2, ICAM1, ID2, IDH1, IDI1, IER3IP1, IFI27, IFI27L2, IFITM1, IFITM2, IFNGR1, IFT25, IGFBP1, IGFBP4, IGFBP7, IL32, IL33, IL6ST, ILF2, IRF1, ISG15, ISG20, ITGA1, ITGA5, ITGA6, ITIH1, ITIH3, ITM2B, JPT1, JUN, JUNB, JUND, KDELR1, KDELR2, KHDRBS1, KIF5B, KLF4, KLF6, KLF9, KNG1, KRT10, KRTCAP2, LAGE3, LAMTOR1, LAMTOR4, LAMTOR5, LAPTM4A, LAPTM4B, LDB2, LDHA, LDHB, LEAP2, LGALS1, LGALS3, LGALS4, LGMN, LHFPL6, LIFR, LIMS1, LITAF, LMAN1, LMAN2, LRG1, LRPAP1, LRRC59, LRRFIP1, LSM2, LSM4, LSM5, LSM7, LTAP1, LTB, LUC7L3, LY6E, LY96, LYPLA1, MACROH2A1, MAF, MAGED2, MAGOH, MANF, MAP1B, MAP3K13, MARCKS, MARCKSL1, MASP2, MAT1A, MCL1, MCTS1, MDH1, MDH2, MDK, MEA1, MEF2C, MESD, MGMT, MGP, MGST2, MGST3, MIDN, MIEN1, MIF, MKKS, MLEC, MORF4L1, MPC1, MPC2, MPLKIP, MRC1, MRPL12, MRPL13, MRPL14, MRPL18, MRPL22, MRPL24, MRPL27, MRPL36, MRPL41, MRPL42, MRPL47, MRPL52, MRPS12, MRPS15, MRPS16, MRPS18B, MRPS33, MRPS34, MRPS35, MRPS5, MRPS7, MS4A6A, MSMO1, MT-ATP6, MT-ATP8, MT-CO2, MT-CO3, MT-CYB, MT-ND1, MT-ND2, MT-ND3, MT-ND4L, MT-ND5, MT1A, MT1E, MT1F, MT1G, MT1H, MT1M, MT1X, MT2A, MTCH1, MTDH, MTUS1, MYC, MYDGF, MYH11, MYH9, MYL12A, MYL9, MZT2B, NAA10, NAA20, NACA, NAMPT, NAP1L1, NARS1, NAXE, NBEAL1, NDRG2, NDUFA12, NDUFA8, NDUFB1, NDUFB3, NDUFB5, NDUFB9, NDUFS2, NDUFS6, NDUFS8, NEDD8, NELFE, NEU1, NFIB, NFKBIA, NHERF1, NHERF2, NHP2, NME1, NME4, NNMT, NOL7, NONO, NOP10, NOTCH3, NOTCH4, NPC2, NPM1, NQO1, NR0B2, NR2F2, NR4A1, NTHL1, NUCB2, NUDT5, NUPR1, OAZ2, OIT3, ORM1, ORM2, ORMDL2, OS9, OST4, OSTC, P4HB, PA2G4, PABPC1, PAH, PAIP2, PALMD, PAPOLA, PARP1, PCK1, PCNP, PCOLCE, PDAP1, PDCD5, PDCD6, PDIA3, PDIA4, PDIA6, PDK4, PDLIM1, PDLIM2, PEBP1, PECAM1, PET100, PFDN2, PFDN4, PFDN5, PFDN6, PFN1, PGAM1, PGK1, PHB1, PHPT1, PIGT, PKM, PLG, PLIN2, PLK2, PLPP1, PLPP3, PLVAP, PMF1, PML, PMP22, PMVK, PODXL, POLD2, POLD4, POLDIP2, POLR1D, POLR2F, POLR2G, POLR2H, POLR2J, POLR2K, POLR2L, PON1, PON2, PON3, PPA1, PPIA, PPIB, PPIC, PPP1CA, PPP1CB, PPP1CC, PPP1R14A, PPP1R15A, PPP1R16A, PPP2R1A, PPP4C, PRAP1, PRCP, PRDX1, PRDX4, PRDX5, PRELID1, PRKAR1A, PRMT1, PROC, PRR13, PRRC2C, PRSS23, PRXL2A, PSAP, PSMA3, PSMA4, PSMA5, PSMA7, PSMB2, PSMB3, PSMB4, PSMB5, PSMB7, PSMC4, PSMC5, PSMD11, PSMD14, PSMD2, PSMD4, PSMD7, PSMD8, PSME2, PSMF1, PTGES3, PTMA, PTMS, PTPRB, PTTG1IP, PUF60, PXMP2, PYURF, RAB10, RAB11A, RAB13, RAB18, RAB2A, RAB4A, RAB5C, RAB5IF, RAB7A, RAC1, RACK1, RAD21, RAD23A, RAMP1, RAMP2, RAN, RANBP1, RAP1B, RARRES2, RBCK1, RBIS, RBM3, RBM8A, RBMS1, RBMX, RBP1, RBP4, RBP5, RBP7, RBX1, RCN1, RGCC, RGS5, RHEB, RHOB, RHOC, RHOH, RIDA, RNASE4, RNF115, RNF5, RNF7, RNH1, ROMO1, RPA3, RPL10, RPL10A, RPL11, RPL12, RPL13, RPL13A, RPL14, RPL15, RPL17, RPL18, RPL18A, RPL19, RPL21, RPL22, RPL22L1, RPL23, RPL23A, RPL24, RPL26, RPL26L1, RPL27, RPL27A, RPL28, RPL29, RPL3, RPL30, RPL31, RPL32, RPL34, RPL35, RPL35A, RPL36, RPL36A, RPL36AL, RPL37, RPL37A, RPL38, RPL39, RPL4, RPL41, RPL5, RPL6, RPL7, RPL8, RPL9, RPLP0, RPLP1, RPLP2, RPN1, RPN2, RPS10, RPS11, RPS12, RPS13, RPS14, RPS15, RPS15A, RPS16, RPS17, RPS18, RPS19, RPS19BP1, RPS2, RPS20, RPS21, RPS23, RPS24, RPS25, RPS26, RPS27, RPS27A, RPS27L, RPS28, RPS29, RPS3, RPS3A, RPS4X, RPS4Y1, RPS5, RPS6, RPS7, RPS8, RPS9, RPSA, RRBP1, RSU1, RTF1, RTN3, RTN4, RTRAF, S100A10, S100A11, S100A13, S100A16, S100A4, S100A6, SAA1, SAA4, SARAF, SAT1, SAT2, SCAND1, SCCPDH, SCD, SDC1, SDC2, SDCBP, SDF2L1, SDF4, SDHC, SDHD, SDS, SEC11A, SEC11C, SEC61B, SEC61G, SEC62, SELENOK, SELENOM, SELENOP, SELENOS, SERBP1, SERF2, SERP1, SERPINA1, SERPINA11, SERPINA3, SERPINA4, SERPINA5, SERPINB1, SERPINC1, SERPIND1, SERPINF2, SERPING1, SERPINH1, SERTAD1, SET, SF1, SF3B2, SF3B5, SF3B6, SGK1, SH3BGRL3, SH3GLB1, SLC22A1, SLC25A3, SLC25A39, SLC25A5, SLC25A6, SLC27A5, SLC2A2, SLC38A2, SLC38A4, SLC39A1, SLC50A1, SLC67A1, SLPI, SMAP2, SMDT1, SMIM14, SMS, SNF8, SNRPB, SNRPB2, SNRPC, SNRPD1, SNRPD2, SNRPD3, SNRPE, SNRPF, SNRPG, SNU13, SNX3, SNX31, SOCS3, SOD2, SOX4, SPARC, SPARCL1, SPCS1, SPCS2, SPG21, SPINK1, SPP2, SPRY1, SPTBN1, SPTSSA, SQLE, SQSTM1, SRGN, SRI, SRP14, SRSF3, SRSF7, SRSF9, SSB, SSBP1, SSR1, SSR2, SSR3, STAB1, STARD10, STC1, STK4, STMN1, STMP1, STOM, STOML2, STRAP, SUB1, SULT1A1, SULT2A1, SUMF2, SUMO2, SUPT4H1, SWAP70, SYNE2, SYNGR2, TACC1, TAF9, TAGLN, TAGLN2, TALDO1, TAT, TATDN1, TAX1BP1, TAX1BP3, TBCB, TCEA1, TCEAL9, TCF4, TCP1, TDO2, TECR, TEX264, TFG, TFPI, TGM2, THBD, THY1, TIMM17B, TIMM8B, TIMP1, TIMP2, TKT, TMA7, TMCO1, TMED9, TMEM106C, TMEM123, TMEM147, TMEM14A, TMEM14B, TMEM14C, TMEM165, TMEM167A, TMEM204, TMEM230, TMEM256, TMEM258, TMEM37, TMEM50A, TMEM59, TMEM88, TMEM97, TMSB10, TMSB4X, TMT1A, TOMM20, TOMM22, TOMM7, TPD52, TPI1, TPM1, TPM3, TPM4, TPPP3, TRA2B, TRAM1, TRMT112, TSC22D1, TSC22D3, TSPAN7, TSPAN8, TSPO, TST, TTR, TUBA1A, TUBA1B, TUBA1C, TUBB, TUBB1, TUBB2A, TUBB4B, TXN, TXNDC17, TXNIP, TXNL1, U2SURP, UACA, UBA52, UBB, UBC, UBE2D2, UBE2D3, UBE2I, UBE2N, UBE2V2, UBXN4, UFC1, UGDH, UGP2, UGT2B7, UPP1, UQCC2, UQCR11, UQCRB, UQCRFS1, UQCRH, UQCRQ, UTRN, VAMP8, VCP, VDAC1, VDAC2, VIM, VKORC1, VMP1, VPS25, VPS28, VTN, VWA1, VWF, WARS1, WASF2, WDR45B, WSB1, XBP1, XRCC5, XRCC6, XRN2, YBX1, YIF1A, YIPF3, YPEL5, YWHAB, YWHAH, YWHAQ, YWHAZ, ZBTB16, ZCRB1, ZFAND2A, ZFAND5, ZFP36, ZFP36L1, ZFP36L2, ZNF207, ZNF331, ZNF706, ZNHIT1

Column: Table1.csv--gene
Genes (1243): A1BG, A2M, AADAC, AAMP, ACAA1, ACAA2, ACADM, ACADVL, ACAT1, ACAT2, ACP1, ACP5, ACSL1, ACSM2A, ACSM2B, ACTB, ACTG1, ACTN4, ACTR3, ADAM15, ADAMTS1, ADAMTS4, ADH1A, ADH1B, ADH1C, ADH4, ADIRF, ADM, ADRM1, AFM, AGT, AGXT, AHCY, AHNAK, AHSA1, AHSG, AK2, AK4, AKAP12, AKR1B10, AKR1C1, AKR1C2, AKR1C3, ALB, ALDH2, ALDOA, ALDOB, ALG3, ALKBH7, AMBP, ANAPC11, ANAPC16, ANG, ANGPTL3, ANKRD28, ANP32A, ANP32B, ANXA1, ANXA2, ANXA4, ANXA5, AP1S1, AP2M1, AP2S1, AP3S1, APCS, APEX1, APH1A, APLP2, APOA1, APOA2, APOA5, APOC1, APOC2, APOC3, APOE, APOH, APOLD1, APRT, AQP1, ARF1, ARF5, ARG1, ARHGAP29, ARHGDIB, ARID5B, ARL1, ARL4A, ARL6IP1, ARPC1A, ARPC1B, ARPC2, ARPC3, ARPC5, ASAH1, ASGR2, ASL, ASPH, ASPN, ASS1, ATF3, ATF4, ATOX1, ATP5F1A, ATP5F1B, ATP5F1C, ATP5F1D, ATP5MC1, ATP5MC2, ATP5ME, ATP5MF, ATP5MG, ATP5PB, ATP6AP2, ATP6V0B, ATP6V0E1, ATP6V1F, ATP6V1G1, ATRAID, AUP1, AZGP1, B2M, BAAT, BANF1, BAX, BBLN, BCAM, BCAP29, BCAP31, BEX3, BGN, BHLHE40, BID, BIRC3, BLVRB, BNIP3, BOLA3, BRK1, BSG, BST2, BTF3, BTG1, BTG2, BUD23, BUD31, C12orf57, C12orf75, C19orf53, C1QTNF1, C1R, C1S, C1orf54, C3, C4BPA, C4BPB, C8B, C8G, CACYBP, CALCRL, CALD1, CALM1, CALM2, CALM3, CALR, CALU, CAP1, CAPN2, CAPZA2, CAPZB, CAT, CAV1, CAVIN1, CAVIN2, CAVIN3, CBR1, CBX3, CCDC102B, CCDC124, CCDC167, CCDC47, CCL14, CCL3, CCL4, CCNG1, CCNL1, CCT2, CCT3, CCT4, CCT5, CCT6A, CCT7, CCT8, CD14, CD24, CD302, CD34, CD36, CD4, CD44, CD59, CD63, CD74, CD99, CDC42, CDK4, CDKN1A, CEBPD, CES2, CFB, CFDP1, CFHR1, CFHR2, CFHR3, CFL1, CFLAR, CHCHD10, CHCHD2, CIAO2A, CIAO2B, CIB1, CIRBP, CKLF, CKS1B, CKS2, CLDN5, CLEC14A, CLEC2B, CLEC3B, CLIC1, CLK1, CLTA, CLTB, CLU, CNIH4, CNN3, CNPY2, COA3, COA4, COA6, COL18A1, COL1A1, COL1A2, COL3A1, COL4A1, COL4A2, COL5A2, COL6A1, COL6A2, COL6A3, COLEC11, COMMD3, COMT, COPE, COPRS, COPS5, COPS6, COPZ1, COTL1, COX4I1, COX5A, COX6C, COX7A2L, COX7C, COXFA4, COXFA4L2, CPB2, CPE, CPS1, CREM, CRHBP, CRIP1, CRIP2, CRISPLD2, CRP, CSNK2B, CSTB, CTNNB1, CTSA, CTSB, CTSC, CTSD, CTSL, CTTN, CUTA, CXCL16, CXCL2, CXCR4, CYB5A, CYB5R3, CYBA, CYC1, CYCS, CYP2C8, CYP2C9, CYP2E1, CYP3A5, CYP4A11, CYSTM1, CYYR1, DAB2, DAD1, DBI, DCXR, DDAH2, DDIT3, DDIT4, DDOST, DDX18, DDX21, DDX5, DECR1, DEFB1, DEK, DEPP1, DERL1, DLC1, DNAJA1, DNAJB1, DNAJB11, DNAJB9, DNAJC7, DNAJC8, DNASE1L3, DNPH1, DOCK9, DPM1, DPM3, DPY30, DRAP1, DSTN, DUSP1, DUSP5, DUT, DYNLL1, DYNLRB1, EBP, ECHDC2, ECHS1, EDNRB, EEF1A1, EEF1B2, EEF1D, EEF1G, EEF2, EFNA1, EGR1, EHD2, EIF1, EIF2S2, EIF3D, EIF3E, EIF3F, EIF3H, EIF3I, EIF3K, EIF3L, EIF3M, EIF4A2, EIF6, ELOC, EMC3, EMC4, EMC7, EMCN, EMP3, ENO1, ENSA, ENY2, EPAS1, EPHX1, ERG28, ERGIC3, ERH, ERP29, ERP44, ERRFI1, ESAM, ESF1, ETS2, EWSR1, EZR, F12, F2, F2R, F8, FAAP20, FABP1, FABP4, FABP5, FAH, FAM162A, FAM167B, FAU, FBL, FBP1, FCGRT, FCN3, FDPS, FGA, FGB, FGG, FGL1, FILIP1, FKBP11, FKBP1A, FKBP3, FKBP8, FLOT1, FN1, FOS, FOSB, FOSL2, FOXP1, FSTL1, FTCD, FTH1, FTL, FUOM, FXR1, FXYD1, FXYD5, FXYD6, GABARAP, GADD45B, GADD45G, GADD45GIP1, GALK1, GAMT, GAPDH, GATM, GDI2, GFUS, GGCT, GGH, GLO1, GLUD1, GLUL, GNAI2, GNB2, GNMT, GOT1, GPAA1, GPC3, GPRC5C, GPX1, GPX2, GPX3, GPX4, GRHPR, GRINA, GRN, GSDMD, GSN, GSTO1, GTF2A2, GTF3A, GTF3C6, GUCY1A1, GUCY1B1, GUK1, GUSB, H1-0, H2AZ1, H2AZ2, H3-3A, H3-3B, HACD3, HADHB, HAX1, HERPUD1, HES1, HEXA, HEXB, HGD, HIF1A, HIGD1B, HLA-A, HLA-B, HLA-DPA1, HLA-DPB1, HLA-DQA1, HLA-DRA, HLA-DRB1, HLA-DRB5, HLA-E, HM13, HMGA1, HMGCS1, HMGCS2, HMGN1, HMGN2, HNMT, HNRNPA0, HNRNPA1, HNRNPA2B1, HNRNPA3, HNRNPC, HNRNPF, HNRNPH1, HNRNPM, HNRNPR, HP, HPD, HPN, HPX, HRG, HSBP1, HSD17B6, HSP90AA1, HSP90AB1, HSP90B1, HSPA1A, HSPA1B, HSPA5, HSPA8, HSPA9, HSPB1, HSPD1, HSPE1, HSPG2, HSPH1, HTATIP2, ICAM1, ID2, IDH1, IDI1, IER3IP1, IFI27, IFI27L2, IFITM1, IFITM2, IFNGR1, IFT25, IGFBP1, IGFBP4, IGFBP7, IL32, IL33, IL6ST, ILF2, IRF1, ISG15, ISG20, ITGA1, ITGA5, ITGA6, ITIH1, ITIH3, ITM2B, JPT1, JUN, JUNB, JUND, KDELR1, KDELR2, KHDRBS1, KIF5B, KLF4, KLF6, KLF9, KNG1, KRT10, KRTCAP2, LAGE3, LAMTOR1, LAMTOR4, LAMTOR5, LAPTM4A, LAPTM4B, LDB2, LDHA, LDHB, LEAP2, LGALS1, LGALS3, LGALS4, LGMN, LHFPL6, LIFR, LIMS1, LITAF, LMAN1, LMAN2, LRG1, LRPAP1, LRRC59, LRRFIP1, LSM2, LSM4, LSM5, LSM7, LTAP1, LTB, LUC7L3, LY6E, LY96, LYPLA1, MACROH2A1, MAF, MAGED2, MAGOH, MANF, MAP1B, MAP3K13, MARCKS, MARCKSL1, MASP2, MAT1A, MCL1, MCTS1, MDH1, MDH2, MDK, MEA1, MEF2C, MESD, MGMT, MGP, MGST2, MGST3, MIDN, MIEN1, MIF, MKKS, MLEC, MORF4L1, MPC1, MPC2, MPLKIP, MRC1, MRPL12, MRPL13, MRPL14, MRPL18, MRPL22, MRPL24, MRPL27, MRPL36, MRPL41, MRPL42, MRPL47, MRPL52, MRPS12, MRPS15, MRPS16, MRPS18B, MRPS33, MRPS34, MRPS35, MRPS5, MRPS7, MS4A6A, MSMO1, MT-ATP6, MT-ATP8, MT-CO2, MT-CO3, MT-CYB, MT-ND1, MT-ND2, MT-ND3, MT-ND4L, MT-ND5, MT1A, MT1E, MT1F, MT1G, MT1H, MT1M, MT1X, MT2A, MTCH1, MTDH, MTUS1, MYC, MYDGF, MYH11, MYH9, MYL12A, MYL9, MZT2B, NAA10, NAA20, NACA, NAMPT, NAP1L1, NARS1, NAXE, NBEAL1, NDRG2, NDUFA12, NDUFA8, NDUFB1, NDUFB3, NDUFB5, NDUFB9, NDUFS2, NDUFS6, NDUFS8, NEDD8, NELFE, NEU1, NFIB, NFKBIA, NHERF1, NHERF2, NHP2, NME1, NME4, NNMT, NOL7, NONO, NOP10, NOTCH3, NOTCH4, NPC2, NPM1, NQO1, NR0B2, NR2F2, NR4A1, NTHL1, NUCB2, NUDT5, NUPR1, OAZ2, OIT3, ORM1, ORM2, ORMDL2, OS9, OST4, OSTC, P4HB, PA2G4, PABPC1, PAH, PAIP2, PALMD, PAPOLA, PARP1, PCK1, PCNP, PCOLCE, PDAP1, PDCD5, PDCD6, PDIA3, PDIA4, PDIA6, PDK4, PDLIM1, PDLIM2, PEBP1, PECAM1, PET100, PFDN2, PFDN4, PFDN5, PFDN6, PFN1, PGAM1, PGK1, PHB1, PHPT1, PIGT, PKM, PLG, PLIN2, PLK2, PLPP1, PLPP3, PLVAP, PMF1, PMP22, PMVK, PODXL, POLD2, POLD4, POLDIP2, POLR1D, POLR2F, POLR2G, POLR2H, POLR2J, POLR2K, POLR2L, PON1, PON2, PON3, PPA1, PPIA, PPIB, PPIC, PPP1CA, PPP1CB, PPP1CC, PPP1R14A, PPP1R15A, PPP1R16A, PPP2R1A, PPP4C, PRAP1, PRCP, PRDX1, PRDX4, PRDX5, PRELID1, PRKAR1A, PRMT1, PROC, PRR13, PRRC2C, PRSS23, PRXL2A, PSAP, PSMA3, PSMA4, PSMA5, PSMA7, PSMB2, PSMB3, PSMB4, PSMB5, PSMB7, PSMC4, PSMC5, PSMD11, PSMD14, PSMD2, PSMD4, PSMD7, PSMD8, PSME2, PSMF1, PTGES3, PTMA, PTMS, PTPRB, PTTG1IP, PUF60, PXMP2, PYURF, RAB10, RAB11A, RAB13, RAB18, RAB2A, RAB4A, RAB5C, RAB5IF, RAB7A, RAC1, RACK1, RAD21, RAD23A, RAMP1, RAMP2, RAN, RANBP1, RAP1B, RARRES2, RBCK1, RBIS, RBM3, RBM8A, RBMS1, RBMX, RBP1, RBP4, RBP5, RBP7, RBX1, RCN1, RGCC, RGS5, RHEB, RHOB, RHOC, RHOH, RIDA, RNASE4, RNF5, RNF7, RNH1, ROMO1, RPA3, RPL10, RPL10A, RPL11, RPL12, RPL13, RPL13A, RPL14, RPL15, RPL17, RPL18, RPL18A, RPL19, RPL21, RPL22, RPL22L1, RPL23, RPL23A, RPL24, RPL26, RPL26L1, RPL27, RPL27A, RPL28, RPL29, RPL3, RPL30, RPL31, RPL32, RPL34, RPL35, RPL35A, RPL36, RPL36A, RPL36AL, RPL37, RPL37A, RPL38, RPL39, RPL4, RPL41, RPL5, RPL6, RPL7, RPL8, RPL9, RPLP0, RPLP1, RPLP2, RPN1, RPN2, RPS10, RPS11, RPS12, RPS13, RPS14, RPS15, RPS15A, RPS16, RPS17, RPS18, RPS19, RPS19BP1, RPS2, RPS20, RPS21, RPS23, RPS25, RPS26, RPS27, RPS27A, RPS27L, RPS28, RPS29, RPS3, RPS3A, RPS4X, RPS4Y1, RPS5, RPS6, RPS7, RPS8, RPS9, RPSA, RRBP1, RSU1, RTF1, RTN3, RTN4, RTRAF, S100A10, S100A11, S100A13, S100A16, S100A4, S100A6, SAA1, SAA4, SARAF, SAT1, SAT2, SCAND1, SCCPDH, SCD, SDC1, SDC2, SDCBP, SDF2L1, SDF4, SDHC, SDHD, SDS, SEC11A, SEC11C, SEC61B, SEC61G, SEC62, SELENOK, SELENOM, SELENOP, SELENOS, SERBP1, SERF2, SERP1, SERPINA1, SERPINA11, SERPINA3, SERPINA4, SERPINA5, SERPINB1, SERPINC1, SERPIND1, SERPINF2, SERPING1, SERPINH1, SERTAD1, SET, SF1, SF3B2, SF3B5, SF3B6, SGK1, SH3BGRL3, SH3GLB1, SLC22A1, SLC25A3, SLC25A39, SLC25A5, SLC25A6, SLC27A5, SLC2A2, SLC38A2, SLC38A4, SLC39A1, SLC50A1, SLC67A1, SLPI, SMAP2, SMDT1, SMIM14, SMS, SNF8, SNRPB, SNRPB2, SNRPC, SNRPD1, SNRPD2, SNRPD3, SNRPE, SNRPF, SNRPG, SNU13, SNX3, SOCS3, SOD2, SOX4, SPARC, SPARCL1, SPCS1, SPCS2, SPG21, SPINK1, SPP2, SPRY1, SPTBN1, SPTSSA, SQLE, SQSTM1, SRGN, SRI, SRP14, SRSF3, SRSF7, SRSF9, SSB, SSBP1, SSR1, SSR2, SSR3, STAB1, STARD10, STC1, STK4, STMN1, STMP1, STOM, STOML2, STRAP, SUB1, SULT1A1, SULT2A1, SUMF2, SUMO2, SUPT4H1, SWAP70, SYNE2, SYNGR2, TACC1, TAF9, TAGLN, TAGLN2, TALDO1, TAT, TATDN1, TAX1BP1, TAX1BP3, TBCB, TCEA1, TCEAL9, TCF4, TCP1, TDO2, TECR, TEX264, TFG, TFPI, TGM2, THY1, TIMM17B, TIMM8B, TIMP1, TIMP2, TKT, TMA7, TMCO1, TMED9, TMEM106C, TMEM123, TMEM147, TMEM14A, TMEM14B, TMEM14C, TMEM165, TMEM167A, TMEM204, TMEM230, TMEM256, TMEM258, TMEM37, TMEM50A, TMEM59, TMEM88, TMEM97, TMSB10, TMSB4X, TMT1A, TOMM20, TOMM22, TOMM7, TPD52, TPI1, TPM1, TPM3, TPM4, TPPP3, TRA2B, TRAM1, TRMT112, TSC22D1, TSC22D3, TSPAN7, TSPAN8, TSPO, TST, TTR, TUBA1A, TUBA1B, TUBA1C, TUBB, TUBB2A, TUBB4B, TXN, TXNDC17, TXNIP, TXNL1, U2SURP, UACA, UBA52, UBB, UBC, UBE2D2, UBE2D3, UBE2I, UBE2N, UBE2V2, UBXN4, UFC1, UGDH, UGP2, UGT2B7, UPP1, UQCC2, UQCR11, UQCRB, UQCRFS1, UQCRH, UQCRQ, UTRN, VAMP8, VCP, VDAC1, VDAC2, VIM, VKORC1, VMP1, VPS25, VPS28, VTN, VWA1, VWF, WARS1, WASF2, WDR45B, WSB1, XBP1, XRCC5, XRCC6, XRN2, YBX1, YIF1A, YIPF3, YPEL5, YWHAB, YWHAH, YWHAQ, YWHAZ, ZBTB16, ZCRB1, ZFAND2A, ZFAND5, ZFP36, ZFP36L1, ZFP36L2, ZNF207, ZNF331, ZNF706, ZNHIT1

Column: Table2.csv--Gene_Symbol
Genes (573): ABCA1, ABCB1, ABCC8, ABCD1, ABL1, ACACA, ACACB, ACADM, ACADVL, ACAT1, ACE, ACSS2, ACTB, ACY1, ADAR, ADIPOQ, ADNP, AGT, AKT1, AKT2, AKT3, ALB, ALDH18A1, ALK, ANK2, AP3B1, APC, APOA1, APOB, APOE, APP, AR, ARID1A, ARID1B, ASAH1, ASH1L, ASH2L, ASXL1, ATG5, ATM, ATP7B, ATR, ATRX, B2M, BAP1, BAX, BCL2, BCL6, BDNF, BIRC5, BLM, BMP2, BMP4, BMP6, BRAF, BRCA1, BRCA2, BRD2, BRD4, BRIP1, C2, C3, CACNA1A, CACNA1C, CALCA, CARM1, CASP3, CASP8, CASR, CAV1, CBL, CBS, CCL2, CCND1, CD36, CDC73, CDH1, CDK1, CDK2, CDK4, CDK9, CDKN1A, CDKN1B, CDKN2A, CEBPA, CEP290, CFB, CFH, CFHR1, CFI, CFTR, CHAT, CHD4, CHD7, CHEK2, CLN3, COL1A1, COL1A2, COL2A1, COL4A1, COL6A1, COL6A3, COMT, CREB1, CREBBP, CRP, CRYAB, CSF1R, CTBP1, CTCF, CTLA4, CTNNB1, CTSD, CXCL8, CXCR4, CYP19A1, CYP1A1, CYP2D6, CYP3A4, DCTN1, DES, DHFR, DIAPH1, DICER1, DMD, DNMT1, DNMT3A, DNMT3B, DOT1L, DPYD, DRD2, DYNC1H1, DYRK1A, DYSF, E2F1, EED, EGF, EGFR, EHMT1, EHMT2, ELN, EP300, ERBB2, ERCC2, ERCC6, ESR1, ESR2, ESRRA, ESRRB, ETV6, EZH2, F2, F5, FADD, FAS, FASLG, FASN, FBLN5, FBN1, FGFR1, FGFR2, FGFR3, FH, FKRP, FLNA, FLNB, FLNC, FLT3, FMR1, FOS, FOXO1, FOXP3, FUS, G6PD, GAA, GALC, GALNS, GATA1, GATA2, GATA4, GBA1, GCK, GFAP, GJB2, GLA, GLB1, GLI2, GLI3, GNAS, GNE, GNPTAB, GRIN2B, GRN, GSTM1, GSTP1, GSTT1, GUSB, H1-1, H1-2, H1-3, H1-4, H1-5, H2AC1, H2AC11, H2AC12, H2AC13, H2AC14, H2AC15, H2AC16, H2AC17, H2AC18, H2AC19, H2AC20, H2AC4, H2AC6, H2AC7, H2AC8, H2AX, H2AZ1, H2AZ2, H2BC1, H2BC10, H2BC11, H2BC12, H2BC12L, H2BC13, H2BC14, H2BC15, H2BC17, H2BC21, H2BC26, H2BC3, H2BC4, H2BC5, H2BC6, H2BC7, H2BC8, H2BC9, H3-3A, H3-3B, H3-4, H3-5, H3-7, H3C1, H3C10, H3C11, H3C12, H3C13, H3C14, H3C15, H3C2, H3C3, H3C4, H3C6, H3C7, H3C8, H4C1, H4C11, H4C12, H4C13, H4C14, H4C15, H4C16, H4C2, H4C3, H4C4, H4C5, H4C6, H4C8, H4C9, HADHA, HADHB, HAT1, HBB, HCFC1, HDAC1, HDAC10, HDAC11, HDAC2, HDAC3, HDAC4, HDAC5, HDAC6, HDAC7, HDAC8, HDAC9, HEXA, HEXB, HFE, HGSNAT, HIF1A, HIRA, HLA-B, HLA-DRB1, HMOX1, HNF1A, HNF1B, HNF4A, HPRT1, HRAS, HSP90AA1, HSPB1, HSPD1, HTRA1, HTT, HUWE1, ICAM1, IDH1, IFNG, IGF1, IGF1R, IGF2, IKBKB, IL10, IL13, IL1A, IL1B, IL1RN, IL2, IL4, IL6, INS, INSR, JAK2, JUN, KANSL1, KAT2A, KAT2B, KAT5, KAT6A, KAT6B, KAT7, KAT8, KCNH2, KCNQ1, KCNQ2, KDM1A, KDM5B, KDM5C, KDM6A, KDM6B, KIT, KMT2A, KMT2B, KMT2C, KMT2D, KRAS, LAMA2, LAMP2, LDLR, LEP, LEPR, LMNA, LPL, LRP1, LRP2, LRP4, LRP5, LRP6, LRRK2, MACROH2A1, MAOA, MAP2K1, MAPK1, MAPK14, MAPK3, MAPK8, MAPT, MDM2, MECOM, MECP2, MED12, MEF2C, MEN1, MET, MGMT, MITF, MLH1, MMP2, MMP9, MPO, MRE11, MRTFA, MSH2, MSH6, MTHFR, MTOR, MTR, MYBPC3, MYC, MYCN, MYH7, MYH9, MYOD1, NAA10, NAT2, NBN, NCOA1, NCOA3, NCOR1, NCOR2, NEK1, NEK9, NEU1, NF1, NFE2L2, NFKB1, NFKB2, NFKBIA, NLRP3, NOS3, NOTCH1, NOTCH3, NPAT, NPC1, NPC2, NPM1, NR1H4, NR3C1, NRAS, NSD1, NSD2, NTRK1, NTRK2, OFD1, OGT, OPA1, OTC, PALB2, PARK7, PARN, PARP1, PAX6, PCNA, PDGFRA, PDGFRB, PDHA1, PGK1, PHF8, PIK3CA, PKD1, PLEC, PLOD1, PML, PMS2, POLR1C, POLR3A, PON1, PPARA, PPARG, PPARGC1A, PRDM16, PRKDC, PRKN, PRNP, PSEN1, PSEN2, PTCH1, PTEN, PTGS2, PTHLH, PTPN11, PURA, RAC1, RAF1, RAG1, RAI1, RARA, RB1, RBBP4, RBBP5, RBBP7, RELA, RET, RORA, RRM2B, RUNX1, RUNX2, RYR1, SCN1A, SCN4A, SCN5A, SDHA, SDHB, SERPINA1, SERPINE1, SET, SETD1A, SETD1B, SETD2, SETD7, SETDB1, SHH, SIN3A, SIRT1, SIRT2, SIRT6, SLBP, SLC2A1, SLC33A1, SLC6A3, SLC6A4, SMAD2, SMAD3, SMAD4, SMARCA2, SMARCA4, SMARCA5, SMARCB1, SMARCC1, SMARCC2, SMARCD2, SMARCE1, SMC1A, SMN1, SNCA, SOD1, SOD2, SORL1, SOS1, SOX10, SOX2, SOX9, SP1, SPRED1, SQSTM1, SRC, SRCAP, STAT1, STAT3, STK11, SUV39H1, SUZ12, SYNE1, TAF1, TARDBP, TBL1XR1, TERT, TET2, TGFB1, TGFBR1, TGFBR2, TH, TLR4, TNF, TNFRSF10B, TNFRSF1A, TNFSF10, TP53, TP63, TPP1, TRIM28, TRRAP, TSC1, TSC2, TTN, TTR, TWIST1, TWNK, TYR, UGT1A1, VCP, VDR, VEGFA, VHL, VRK1, VWF, WDR5, WFS1, WT1, XPC, XRCC1, ZAP70

Column: Table3.xlsx-Sheet1-Unnamed_0; Table3.xlsx-Sheet1-gene
Genes (65): ACADM, ACADVL, ACAT1, ACTB, AGT, ALB, APOA1, APOE, ASAH1, B2M, BAX, C3, CAV1, CD36, CDK4, CDKN1A, CFB, CFHR1, COL1A1, COL1A2, COL4A1, COL6A1, COL6A3, COMT, CRP, CTNNB1, CTSD, CXCR4, F2, FOS, GRN, GUSB, HADHB, HEXA, HEXB, HIF1A, HLA-B, HLA-DRB1, HSP90AA1, HSPB1, HSPD1, ICAM1, IDH1, JUN, MEF2C, MGMT, MYC, MYH9, NAA10, NEU1, NFKBIA, NOTCH3, NPC2, NPM1, PARP1, PGK1, PON1, RAC1, SERPINA1, SET, SOD2, SQSTM1, TTR, VCP, VWF
